Paper: PMC6981692
Gene lists read by software from the paper's tables and supplementary files (Rummagene). Names were converted to human gene symbols, whatever the organism studied; row order is not kept.

Column: ijms-21-00216.nxml--SCA
Caption: Ca2+ signaling has been identified as a common underlying mechanism in most of SCAs (**Table 2**)  Features of SCAs linked with abnormal Ca2+ signalingATXN1ATXN2ATXN3CACNA1APRKCGITPR1TRPC3CACNA1GGMR1
Genes (8): ATXN1, ATXN3, CACNA1A, CACNA1G, GRM1, ITPR1, PRKCG, TRPC3
